Source: Rummagene, which extracts columns of genes from supplementary tables. Genes are given as human symbols even where the study used another organism, and not in the table's order.

Genes (161): ABCA10, ACOXL, ACY1, ALS2CL, ANAPC7, ARMS2, ASB15, C12orf60, C17orf107, CAPN11, CASP12, CATSPERT, CCDC170, CDCP2, CELA1, CEP15, CFAP74, CHST15, CILP, CIMIP2B, CIMIP4, CLDN16, CLDN5, CPNE1, CYP2F1, DCANP1, DHDH, DHRS4L2, DNAAF4, DNAJA4, DNAJC28, DPRX, DRC12, EBLN2, EFCAB13, EPDR1, FAM111B, FAM187B, FAM81B, FCSK, FLG2, FMO2, FUT2, GAB4, GABARAPL2, GDPD4, GLT6D1, GLYATL3, GPATCH2L, GPATCH4, HAP1, HEATR4, HELB, HRC, IDI2, IDO2, IL17RB, KRT24, KRTAP1-1, KRTAP13-2, KRTAP19-6, LCN10, LGALS8, MDP1, MOB3C, MRPS34, MS4A12, MS4A14, MYCT1, MYO3B, NEBL, NLRC3, NLRP12, NPSR1, NUP42, OR10AD1, OR10X1, OR11G2, OR13A1, OR13C5, OR13D1, OR1B1, OR1J2, OR2AG2, OR2B11, OR2L8, OR2T12, OR2T4, OR2V2, OR2W3, OR4C16, OR4P4, OR4X1, OR51F1, OR51I2, OR51Q1, OR52A1, OR52B4, OR52D1, OR52N1, OR52N4, OR5B3, OR5K3, OR5K4, OR5M11, OR6C1, OR6C74, OR6Q1, OR8I2, OR9K2, OVCH1, OVCH2, P2RX5, PCDHGA8, PEBP4, PGPEP1L, PIK3R6, PKD1L2, PKD1L3, PKD2L1, PLA2G2C, PPP1R9B, PRSS48, PSG6, PTCHD3, PTTG2, PXDNL, RAB3D, RETNLB, SCRN3, SEBOX, SETBP1, SIGLEC12, SLC22A10, SLC22A24, SLC2A8, SLC41A3, SLC5A9, SLC6A18, SLFN13, SPAG16, STK11IP, SUSD2, TIGD6, TPSD1, TRPM1, UPB1, USP29, VPS13B, VSIG10L, VWA3B, ZFYVE19, ZMYND15, ZNF101, ZNF233, ZNF397, ZNF474, ZNF480, ZNF80, ZNF844, ZNF880
Column: pgen.1004030.s006.xlsx-Sheet1-Gene; pgen.1004030.s004.xlsx-Sheet1-Gene
Caption: Supp. Table S2 for a full list of the LoF alleles, and to Supp. **Table S4**  Summary of known functions and potential LoF phenotypes for each reported gene.(XLSX)  Click here for additional data file

Genes (83): ABO, ALDH3B1, AOAH, APOL4, ATG9B, B3GNT6, C17orf100, CD207, CEACAM20, CLTCL1, CNTNAP4, COL26A1, CREB3L1, CWC15, CYFIP2, CYP4F8, DCAF7, DIXDC1, EI24, EMG1, GAS2L1, GPHB5, GRIP2, HSH2D, ITIH5, JRK, KCP, KIZ, KRABD3, KRTAP7-1, LTBP4, MAP3K14, MAPK8IP2, MMP12, MMP28, MROH8, NCAM1, NEK3, NLRC3, NPRL3, NR2E3, OPLAH, PADI6, PCDHB9, PIK3R6, PKD1L2, PKD1L3, PLCD3, PLEKHA2, PNLIPRP2, POLDIP2, PRKDC, PROSER3, RHBG, RIBC2, RIOX1, SARM1, SCAMP1, SEMA3B, SENP3, SLC37A4, SLC38A3, SLC46A1, SMAD5, SPON1, SPPL2B, SRD5A2, SRRM3, SRSF8, SYNM, TREH, TRIL, UBXN8, UHRF1, UNC93B1, VPS11, XKR5, YTHDF3, ZAN, ZNF274, ZNF516, ZNF518A, ZNF595
Column: pgen.1004030.s009.xlsx-Sheet1-Gene
Caption: be sequence errors or rare variants in the reference genome itself (listed in Supp. **Table S7**)  List of variants flagged as LoF due to reference genome annotation errors. Gene: Gene symbol, Chr: Chromosome, Position: Variant start position, Score: Predicted functional ablation score (3: strongest, 0: disqualified), RefAllele: Reference allele, AltAllele: Observed allele, Annotation: Variant effect.(XLSX)  Click here for additional data file

Genes (43): ABCG5, ABHD12, ACAD8, ACY1, ALMS1, ANGPTL3, APOB, ATP5F1E, CD36, CEP152, CLDN16, COL17A1, COQ2, CUL7, CYP2R1, ERCC1, ETFB, F11, FCN3, FUT6, GP6, HAX1, HGD, INVS, KCNV2, LPL, MLYCD, MTMR2, MYO7A, ORAI1, PJVK, POMC, POMT2, PRDM5, PTPRQ, RNASEH2B, SLC10A2, SLC24A1, SLC5A2, SLCO1B1, SLCO1B3, TRPM1, USH1C
Column: pgen.1004030.s008.xlsx-Sheet1-Gene
Caption: alleles by Sanger sequencing, we could confirm LoF variants in only 43 genes (Supp. **Table S6**)  List of confirmed autosomal heterozygous LoF variants with an associated OMIM entry for a disease phenotype. Gene: Gene symbol, Chr: Chromosome, Position: Variant start position, RefAllele: Reference allele, AltAllele: Observed allele, Annotation: Variant effect, ObsFreq: Observed homozygous frequency (of non ref. genotype), dbSNP: rs ID in dbSNP, MIMID: OMIM ID of disease phenotype association, Diseases: Disease phenotypes from OMIM(XLSX)  Click here for additional data file

Genes (7): ACY1, CLDN16, NLRP12, SETBP1, TRPM1, UPB1, VPS13B
Column: pgen.1004030.s005.xlsx-Sheet1-Gene
Caption: diseases. Yet, the diseases were absent from the individuals carrying the defective genes (Supp. **Table S3**)  List of genes with a confirmed LoF and an associated OMIM entry for a strong phenotype, but for which we could not observe a phenotype.(XLSX)  Click here for additional data file

Paper: PMC3868571
